Paper: PMC3351998
Gene lists read by software from the paper's tables and supplementary files (Rummagene). Names were converted to human gene symbols, whatever the organism studied; row order is not kept.

Column: 1755-8166-5-17.nxml--Gene_Symbol
Caption: Sixteen deletions (pts **2**)  Characterization of the selected genes on 6p22-p24ATXN1*CAP2CD83CDKAL1DTNBP1*E2F3FLJ23152ID4JARID2*MBOAT1NHLRC1*RBM24RNF182
Genes (8): CAP2, CD83, CDKAL1, E2F3, ID4, MBOAT1, RBM24, RNF182
